Paper: PMC4647460 (part 1 of 3)
Gene lists read by software from the paper's tables and supplementary files (Rummagene). Names were converted to human gene symbols, whatever the organism studied; row order is not kept.

Column: supp_052969.115_SuppTables1_4_5_7_8.docx-1-Gene_Name
Caption: Supplemental Material
Genes (33): ALKBH3, ARAP1, CARD8, DIAPH1, E2F8, FNBP1, FOXM1, FYN, GAR1, GPBP1, HES4, HUWE1, IP6K2, KDM6A, MPPE1, MYBL1, NCK2, NFAT5, PUF60, PUM2, SLC19A2, SLC39A4, SMAD2, SP100, SRRM1, STK40, TMEM219, TOP3B, TRIM26, TUBD1, ZMIZ2, ZNF584, ZRANB2

Column: supp_052969.115_SuppTables1_4_5_7_8.docx-4-Gene_Name
Caption: Supplemental Material
Genes (31): ALKBH3, ARAP1, CARD8, DIAPH1, E2F8, FNBP1, FOXM1, FYN, GAR1, GPBP1, HES4, HUWE1, MPPE1, MYBL1, NCK2, NFAT5, PUF60, PUM2, SLC19A2, SLC39A4, SMAD2, SP100, SRRM1, STK40, TMEM219, TOP3B, TRIM26, TUBD1, ZMIZ2, ZNF584, ZRANB2

Column: supp_052969.115_Table_S2.xlsx-RASL-Seq_data-gene_symbol
Caption: Supplemental Material
Genes (2195): AACS, AAMDC, AASDHPPT, ABCC1, ABCC4, ABI2, ABL1, ABL2, ABLIM1, ABR, ACACA, ACAD8, ACAD9, ACADM, ACER3, ACIN1, ACLY, ACOT13, ACOX1, ACSF3, ACSL3, ACSL4, ACSS2, ACTL6A, ACTN1, ACTR10, ADAM9, ADAR, ADARB1, ADD1, ADD3, ADGRE2, ADGRG6, ADGRL2, ADNP, ADSL, AFDN, AFF3, AFF4, AFTPH, AGAP1, AGAP2, AGAP3, AGBL2, AGBL5, AGFG1, AGL, AGO3, AGTPBP1, AGTRAP, AHCTF1, AHCYL1, AHI1, AIFM1, AIG1, AKAP1, AKAP11, AKAP13, AKAP8L, AKAP9, AKR1A1, AKR1C1, AKR1E2, AKT2, ALCAM, ALDH1A2, ALDH3A2, ALDOA, ALG13, ALG14, ALG3, ALG9, ALKBH3, ALMS1, ALPK1, AMBRA1, AMOTL1, AMY2B, ANAPC16, ANGEL2, ANK2, ANK3, ANKHD1, ANKHD1-EIF4EBP3, ANKMY2, ANKRD12, ANKRD13C, ANKRD13D, ANKRD17, ANKRD42, ANO5, ANO6, ANXA11, ANXA7, AP1M1, AP1S3, AP2B1, AP2S1, AP4E1, APAF1, APBA1, APC, APH1A, API5, APLF, APMAP, APP, ARFGAP1, ARFGAP2, ARFIP1, ARFIP2, ARHGAP10, ARHGAP12, ARHGAP17, ARHGAP21, ARHGAP4, ARHGAP44, ARHGAP5, ARHGEF10, ARHGEF11, ARHGEF12, ARHGEF28, ARHGEF7, ARID1A, ARID1B, ARID2, ARID4A, ARID4B, ARID5B, ARIH2, ARK2N, ARL13B, ARL4A, ARMC8, ARMCX3, ARNT, ARPP21, ARRB2, ARRDC1, ARSK, ARV1, ASAP1, ASAP2, ASCC2, ASNS, ASPH, ASPM, ASPSCR1, ASS1, ASXL1, ATAD1, ATAD2B, ATAT1, ATF2, ATG10, ATG16L2, ATG4A, ATG7, ATL2, ATM, ATN1, ATP11B, ATP11C, ATP1B3, ATP2A2, ATP2B1, ATP2B4, ATP5F1C, ATP5IF1, ATP6V0A1, ATP6V1F, ATP8A1, ATP9B, ATRX, ATXN2, ATXN7L1, AUP1, AURKA, AXIN1, AZI2, BABAM2, BACC1, BACE2, BAG6, BAGE5, BANP, BAX, BAZ1A, BAZ2B, BBS1, BBX, BCAP29, BCAS1, BCAS3, BCAT2, BCL11A, BCL11B, BCL2L1, BCL2L13, BCL6, BCL7A, BCLAF1, BCOR, BCR, BEND6, BEX3, BICC1, BID, BIN1, BKGD, BLM, BLOC1S6, BLTP3A, BLVRA, BLZF1, BMAL1, BMAL2, BMP1, BNIP1, BNIP2, BOD1L1, BORA, BPTF, BRAP, BRCA1, BRCC3, BRD1, BRD2, BRD4, BRD8, BRMS1, BROX, BRPF1, BRWD3, BTBD10, BTBD3, BTN2A2, BTRC, BUB3, BUD23, BZW2, C2CD5, C5orf22, C9orf85, CAB39, CABIN1, CACNA1A, CACNB3, CACNB4, CAD, CADM1, CADM2, CALML4, CALU, CAMK2D, CAMK2G, CAMKK2, CAMLG, CAMTA1, CAMTA2, CAND1, CAND2, CAP1, CAPN15, CAPRIN1, CAPZB, CARD16, CARM1, CARS1, CASC3, CASD1, CASK, CASP1, CASP10, CASP2, CASP3, CASP6, CASP7, CASP8, CASP9, CAST, CBFA2T3, CBFB, CBLB, CBS, CBX5, CCAR1, CCAR2, CCDC102B, CCDC126, CCDC136, CCDC138, CCDC144A, CCDC18, CCDC25, CCDC43, CCDC66, CCDC7, CCDC82, CCDC88A, CCM2, CCNC, CCND3, CCNL1, CCNL2, CCNQ, CCNT1, CCNT2, CCNY, CCP110, CCSER2, CCT4, CCT6A, CD40LG, CD46, CD47, CD55, CD59, CD6, CD79B, CD84, CDA, CDADC1, CDC14A, CDC16, CDC25A, CDC25C, CDC27, CDC42, CDC42BPA, CDC42SE2, CDC45, CDC7, CDCA2, CDCA7L, CDK10, CDK12, CDK13, CDK18, CDK19, CDK5RAP2, CDK7, CDK8, CDKAL1, CDKL3, CDKN1A, CDKN2AIP, CDS2, CDYL, CECR2, CELF2, CEP120, CEP152, CEP250, CEP295, CEP43, CEP57, CEP57L1, CEP97, CEPT1, CERS5, CERT1, CFAP61, CFL2, CHCHD7, CHD1L, CHD2, CHD4, CHEK1, CHEK2, CHIC1, CHKA, CHN1, CHN2, CHPT1, CHRNA7, CHTF8, CHTOP, CHURC1, CKLF, CLASP1, CLASRP, CLCN3, CLCN6, CLDN12, CLEC16A, CLIP1, CLK1, CLK2, CLK3, CLK4, CLMN, CLSTN1, CLSTN3, CLTA, CLTB, CLTCL1, CLU, CMPK1, CNBP, CNEP1R1, CNKSR2, CNNM3, CNOT10, CNOT2, CNOT4, CNOT6, CNPY3, CNST, CNTRL, CNTROB, COA1, COBL, COBLL1, COL25A1, COL6A3, COPA, COPS7B, COPZ1, COQ10B, COQ5, COQ8A, CPEB2, CPEB4, CPNE1, CPSF6, CRCP, CREB1, CREBBP, CRELD2, CREM, CRLS1, CRTC2, CRYZL1, CSDE1, CSNK1A1, CSNK1D, CSNK1G1, CSNK1G2, CSNK1G3, CSNK2A1, CSPP1, CSTF2, CTIF, CTNNB1, CTNNBL1, CTNND1, CTTN, CUL2, CUL4A, CUX1, CWC27, CWF19L1, CYBRD1, CYFIP1, CYFIP2, CYLD, CYSTM1, DAAM1, DAB1, DAB2, DAP3, DAZAP1, DBF4B, DBN1, DCAF1, DCAF10, DCAF17, DCAF6, DCAF8, DCLRE1B, DCLRE1C, DCTN1, DCUN1D4, DCUN1D5, DDAH2, DDB2, DDIT3, DDR1, DDX11, DDX39A, DDX3X, DDX42, DDX46, DDX50, DEDD2, DENND1A, DENND1B, DENND3, DENND4C, DEPDC5, DGCR2, DGKD, DGLUCY, DGUOK, DHDDS, DHX30, DHX33, DHX35, DIABLO, DIAPH1, DIAPH2, DIAPH3, DICER1, DIS3, DIS3L2, DISC1, DKK3, DLG1, DLG3, DLG4, DLGAP4, DLST, DMAP1, DMD, DMPK, DMTF1, DMXL1, DMXL2, DNAAF9, DNAJA3, DNAJC1, DNAJC10, DNAJC21, DNAJC25, DNAJC3, DNAJC5, DNAJC7, DNAJC8, DNM1, DNM1L, DNM2, DNMT1, DNMT3A, DNMT3B, DNTTIP1, DOCK10, DOCK3, DOCK4, DOCK5, DOCK7, DOCK9, DOK1, DOT1L, DPAGT1, DPF2, DPH3, DPP8, DPP9, DPY19L4, DPYD, DRC8, DSP, DST, DTL, DTNB, DTX2, DUSP10, DYM, DYNC1I1, DYNC1I2, DYNLL1, DYRK1A, DYSF, DZANK1, DZIP3, E2F5, E2F6, EBF1, EBF3, ECM1, ECT2, EDRF1, EED, EEFSEC, EFCAB14, EFNB2, EHBP1, EHMT1, EHMT2, EI24, EIF2A, EIF2AK4, EIF3K, EIF3L, EIF4A2, EIF4B, EIF4ENIF1, EIF4G1, EIF4G2, EIF4G3, EIF4H, EIF5, ELK1, ELL, ELMO2, ELMO3, ELOVL1, ELP2, ELP4, EMC10, EML4, EMSY, ENAH, ENDOV, ENOX1, ENOX2, ENTPD6, ENTR1, EOLA1, EP400, EPB41, EPB41L1, EPB41L2, EPN2, ERAL1, ERAP2, ERBB2, ERBIN, ERC1, ERCC2, ERCC3, ERI3, ERLEC1, ESCO1, ESR2, ESRP1, ESYT2, ETS1, ETV1, EVI5, EVI5L, EVL, EWSR1, EXOC1, EXOC7, EXOG, EXOSC1, EXOSC10, EXOSC2, EXT1, EXT2, EYA3, EZH2, F3, FAM111B, FAM120A, FAM120B, FAM135A, FAM168A, FAM184A, FAM193A, FAM76A, FAM76B, FANCA, FANCC, FANCD2, FANCE, FANCG, FARSB, FAS, FASTKD4, FAT1, FAXC, FBH1, FBLN2, FBXL20, FBXL4, FBXO16, FBXO22, FBXO25, FBXO28, FBXO36, FBXO38, FBXO5, FBXO9, FBXW11, FBXW2, FBXW7, FCHSD2, FER, FEZ2, FGF5, FGFR1, FGFR1OP2, FGFR3, FGGY, FHL1, FIP1L1, FIRRM, FIS1, FKBP14, FKBP5, FKTN, FLI1, FLNA, FLNB, FLOT2, FMNL1, FMNL2, FMNL3, FMR1, FNBP1, FNBP4, FNDC3A, FNIP1, FNTA, FOXJ3, FOXK2, FOXM1, FOXN3, FOXP1, FOXRED1, FPGS, FRS2, FRY, FSD1L, FUBP1, FUBP3, FUS, FUT8, FXR1, FYN, FZR1, G3BP1, G3BP2, GAB1, GABPB1, GABRB2, GABRB3, GALK2, GALNT10, GALNT13, GAPVD1, GAS2, GATD1, GATD3, GCC2, GDI2, GEMIN7, GFPT1, GGCT, GIGYF2, GINS3, GIPC1, GIT1, GIT2, GK, GLCE, GLE1, GLG1, GLIPR1L2, GLRX2, GLYR1, GNAO1, GNAS, GNB1, GNB2, GNPAT, GOLGA1, GOLGA2, GOLGA4, GOLGB1, GOLM2, GOLPH3L, GOPC, GPBP1, GPC3, GPHN, GPI, GPN1, GPR137, GPS1, GPSM3, GRAMD1B, GRAMD2B, GREB1L, GRIP1, GRK3, GSE1, GSK3B, GSN, GSTM1, GSTM2, GSTM4, GTF2I, GTF3C5, GTPBP10, GTPBP3, GUF1, GYG1, H2AZ2, HAT1, HAUS1, HAUS2, HAUS3, HAUS4, HAUS5, HDAC11, HDAC3, HDC, HDGF, HDHD2, HEATR3, HELLS, HERPUD1, HIF1A, HIKESHI, HINFP, HIPK1, HIPK2, HIPK3, HLA-A, HM13, HMBOX1, HMBS, HMG20A, HMGA1, HMGN3, HMGXB4, HMMR, HMOX2, HNRNPA1, HNRNPC, HNRNPD, HNRNPDL, HNRNPF, HNRNPH1, HNRNPH3, HNRNPK, HNRNPL, HNRNPU, HNRNPUL1, HRAS, HSD17B4, HSF1, HSF2, HSP90AA1, HSPH1, HUWE1, HYCC2, ICE2, ICMT, IDE, IDH2, IDH3A, IFNAR2, IFT122, IFT38, IFT43, IFT52, IGF2BP2, IGF2BP3, IGHMBP2, IKBKB, IKBKG, IKZF1, IKZF3, IL15, IL1RAP, IL4R, IL6ST, IL9R, ILF3, IMPDH2, INF2, ING1, ING3, ING4, INIP, INO80, INSIG1, INSIG2, INSR, INTS10, INTS6L, INVS, IP6K2, IPO4, IPO5, IPO9, IQCE, IQCH, IQCK, IQSEC1, IRAK1, IRAK4, IRF1, IRF3, ISCU, ITCH, ITGA5, ITGA6, ITGA7, ITGAV, ITGB1, ITGB5, ITPR1, ITPRID2, ITSN1, ITSN2, IVNS1ABP, JADE2, JAKMIP2, JMJD6, KALRN, KANK1, KANSL3, KARS1, KAT5, KAT6A, KAT6B, KAT7, KBTBD8, KCNAB2, KCNIP2, KCTD13, KCTD17, KDM1A, KDM5C, KDM6A, KIAA1217, KIAA1328, KIAA1549, KIAA1958, KIDINS220, KIF15, KIF1B, KIF21A, KIF21B, KIF22, KIF23, KIF2A, KIFAP3, KIR3DL2, KLC1, KLF10, KLF6, KLHL2, KLHL24, KLHL5, KLHL7, KMT2A, KMT2C, KMT2E, KMT5A, KMT5B, KNL1, KNSTRN, KPNA1, KRABD4, KRAS, KTN1, L3MBTL3, LAMP2, LAMTOR2, LARP1B, LARP4, LARP4B, LAS1L, LASP1, LCK, LCLAT1, LCMT1, LCORL, LDAF1, LEF1, LEPR, LETMD1, LGALS8, LGTN, LIAS, LIMCH1, LIN52, LMAN2L, LMO1, LMO2, LMO4, LMO7, LPP, LRP8, LRR1, LRRC28, LRRC61, LRRC8B, LRRFIP1, LRRFIP2, LRRIQ1, LRTOMT, LSM14A, LSM14B, LSM5, LTAP1, LTB4R, LTBP4, LTO1, LUC7L, LUC7L2, LYPLAL1, LYRM1, MACF1, MACROH2A1, MADD, MAGI1, MALT1, MAP2K3, MAP2K4, MAP3K3, MAP3K4, MAP3K7, MAP4, MAP4K1, MAP4K4, MAP7D1, MAPK14, MAPK7, MAPK8, MAPK9, MAPKAP1, MAPKAPK2, MAPRE2, MAPT, MARK1, MARK2, MARK3, MARK4, MAST2, MASTL, MAT2A, MATR3, MAX, MAZ, MBD1, MBNL1, MBNL2, MBNL3, MBTD1, MBTPS2, MCL1, MCRS1, MCTP1, MCTP2, MCU, MDGA1, MDM2, MDM4, MEAF6, MECOM, MECP2, MED12L, MED14, MED15, MED24, MEF2A, MEIS1, MEIS2, MELK, MEMO1, MEN1, MET, METTL15, MFAP3, MFF, MFN2, MGME1, MGRN1, MIA2, MIB1, MICAL2, MICAL3, MICB, MICOS10, MIEF1, MIER1, MINK1, MINPP1, MKNK1, MLH1, MLLT10, MLLT3, MLLT6, MLST8, MLX, MMS19, MNMIP1, MOB4, MORF4L1, MOV10, MPHOSPH9, MPRIP, MPZL1, MRE11, MRPL13, MRPL22, MRPL42, MRPS11, MRPS18A, MRPS35, MRRF, MRS2, MSH2, MSH6, MSI2, MSL1, MSMO1, MTA1, MTA3, MTDH, MTF2, MTHFD1, MTHFD2, MTHFD2L, MTM1, MTMR1, MTMR10, MTMR14, MTMR3, MTMR9, MTR, MTRR, MTURN, MTX2, MUC1, MVK, MVP, MXI1, MYB, MYCBP2, MYEF2, MYH10, MYLIP, MYNN, MYO18A, MYO19, MYO1B, MYO5A, MYO6, MYO9A, MYO9B, NAA16, NAA25, NAA60, NAAA, NAB2, NACA, NADK2, NAE1, NAP1L1, NAP1L4, NAPB, NARF, NASP, NAV1, NBEA, NBPF10, NBPF12, NBPF8, NCAM1, NCAPD2, NCAPG2, NCK2, NCOA1, NCOA4, NCOA5, NCOA6, NCOA7, NCOR1, NCOR2, NDEL1, NDRG1, NDRG2, NDRG3, NDUFA3, NDUFAF5, NDUFAF6, NDUFV3, NEDD1, NEDD4, NEDD4L, NEK1, NEK11, NEK6, NEO1, NF1, NF2, NFAT5, NFATC1, NFATC2, NFATC3, NFE2L2, NFIA, NFIC, NFKBIB, NFX1, NFYA, NFYC, NGLY1, NHLRC3, NHSL1, NIN, NIPSNAP2, NKTR, NLRP1, NME1-NME2, NMT1, NOMO2, NONO, NOS1, NOVA1, NPM1, NPRL3, NPTN, NQO1, NQO2, NR1H3, NR2C2AP, NR4A3, NRCAM, NRDC, NRF1, NSD2, NSD3, NSMF, NSRP1, NT5C2, NT5C3A, NT5DC1, NUB1, NUBPL, NUCB2, NUDT7, NUMA1, NUMB, NUP107, NUP214, NUP35, NUP58, NUP88, NUP98, NUTF2, NVL, OBSCN, OCEL1, OCIAD1, ODF2, ODR4, OFD1, OGDH, OGFOD1, OGT, OPA1, OR8U8, ORMDL2, OS9, OSBPL3, OSBPL6, OSBPL8, OSBPL9, OSCP1, OSGEPL1, OSTF1, OXR1, P3H1, PABPC4, PAK1, PALLD, PALM2AKAP2, PALS1, PAM, PAN3, PANK2, PAPOLA, PAPOLG, PARD3, PARP14, PARP6, PATZ1, PAX6, PBRM1, PBX3, PCBP2, PCDH19, PCED1A, PCGF2, PCM1, PCNP, PCNT, PCNX4, PCSK7, PCYT2, PDCD4, PDE4DIP, PDE8B, PDGFA, PDIA3, PDK1, PDLIM3, PDLIM5, PDLIM7, PDXK, PEA15, PEX11A, PEX2, PEX26, PEX5, PEX5L, PFDN5, PFKFB3, PFKM, PFKP, PGAP2, PGPEP1, PGS1, PHACTR2, PHF14, PHF20, PHF20L1, PHF21A, PHF21B, PHF3, PHLDB1, PHLDB2, PHTF2, PI4KB, PICALM, PIF1, PIGC, PIGT, PIGU, PIGV, PIK3R1, PIKFYVE, PILRB, PIP5K1A, PISD, PITPNB, PITPNC1, PKIG, PKM, PKN1, PKN2, PKP4, PLA2G6, PLAA, PLAG1, PLAUR, PLCB1, PLCH1, PLCL1, PLEKHA5, PLEKHA8, PLEKHM2, PLS3, PMAIP1, PMEPA1, PML, PMS1, PMS2, PNPLA6, POLB, POLD3, POLDIP3, POLH, POLR2F, POLR3E, POLR3F, POM121, POMT1, POU2F1, PPARD, PPARG, PPEF1, PPFIA1, PPFIA4, PPFIBP1, PPHLN1, PPIP5K1, PPIP5K2, PPM1A, PPM1B, PPME1, PPP1CA, PPP1R12A, PPP1R1C, PPP1R21, PPP2R2D, PPP2R5B, PPP2R5C, PPP2R5E, PPP3CA, PPP3CB, PPP3CC, PPP4C, PPP4R2, PPP4R3A, PPP5C, PPP6R3, PRC1, PRCC, PRCP, PRDM1, PRDM2, PRDM8, PRDX1, PRDX5, PRKAA1, PRKACB, PRKAG1, PRKAR1A, PRKCA, PRKCD, PRKD2, PRKDC, PRKRIP1, PRMT1, PRMT2, PRORP, PROSER1, PRPF18, PRPF3, PRPF38B, PRPF39, PRPSAP2, PRR13, PRR16, PRR5, PRRC2B, PRRC2C, PRUNE1, PSAT1, PSEN1, PSMA3, PSMA4, PSMC5, PSMD12, PSMD13, PSME4, PSMG4, PTBP1, PTBP2, PTDSS2, PTGER3, PTK2B, PTK7, PTPN12, PTPN4, PTPN6, PTPRA, PTPRD, PTPRF, PTPRK, PTPRM, PTPRU, PTS, PUF60, PUM1, PUM2, PWWP2A, PXDN, PXK, PXN, QTMAN, QTRT2, R3HCC1L, R3HDM1, R3HDM2, RAB11FIP1, RAB18, RAB22A, RAB2A, RAB3IL1, RAB3IP, RAB4A, RAB5A, RAB6A, RAB9A, RABEP1, RABGAP1, RABGAP1L, RABGEF1, RAC1, RAD17, RAD23A, RAD50, RAD51, RAD51AP1, RAD51B, RAD51C, RAD51D, RAI14, RALGAPA1, RALGAPB, RALGPS1, RALGPS2, RALY, RAP1GDS1, RAPGEF1, RAPGEF2, RARA, RASA1, RASSF8, RB1, RBBP4, RBBP6, RBFOX2, RBM10, RBM14, RBM15, RBM18, RBM25, RBM26, RBM27, RBM3, RBM4, RBM41, RBM5, RBMS1, RBMX, RBPJ, RCL1, RCN2, RCOR3, RCSD1, RECK, REEP4, REEP6, RELCH, REST, RETREG3, RFC2, RFC5, RFX3, RGPD6, RGS12, RGS3, RGS6, RHBDD1, RHBDD2, RHOC, RHOT1, RIC8B, RICTOR, RIF1, RIMS2, RIPOR2, RLIG1, RMDN2, RNF115, RNF121, RNF13, RNF14, RNF146, RNF167, RNF170, RNF185, RNF19A, RNF214, RNF216, RNF34, RNF38, RNF7, RNF8, RNPC3, RNPEP, RNPS1, RO60, ROBO3, RORA, RPAIN, RPAP2, RPE, RPGR, RPLP0, RPP38, RPRD1B, RPRD2, RPS24, RPS6KB1, RPS6KB2, RRAGB, RREB1, RSPRY1, RSRC1, RSRC2, RSRP1, RTN3, RTN4, RUFY3, RUNX1, RUNX2, RUSC1, RWDD3, RXRB, S100PBP, SAE1, SAMD4A, SAP30BP, SAP30L, SARNP, SAT1, SATB1, SAXO6, SCAF4, SCAF8, SCAI, SCAMP1, SCCPDH, SCFD1, SCHIP1, SCLY, SCMH1, SCML1, SCP2, SCRIB, SCYL2, SDCBP, SDCCAG8, SDF4, SDHC, SDR39U1, SEC11A, SEC13, SEC24B, SEC24C, SEC24D, SEC31A, SEH1L, SELENOI, SELENOO, SELENOW, SEMA4F, SENP1, SENP6, SERP1, SESTD1, SET, SETD2, SETD3, SETD5, SETDB1, SETDB2, SEZ6L2, SF1, SFI1, SFT2D2, SGK3, SGSM2, SH3BGRL, SH3KBP1, SH3PXD2A, SHANK1, SHC1, SHF, SHMT1, SHOC2, SHTN1, SIN3A, SIPA1L2, SIRT1, SKIL, SKP2, SLAIN1, SLC12A6, SLC15A2, SLC16A10, SLC19A2, SLC25A14, SLC25A16, SLC25A17, SLC25A25, SLC25A26, SLC25A33, SLC25A36, SLC25A44, SLC30A5, SLC35A1, SLC35A3, SLC37A3, SLC38A6, SLC39A11, SLC39A9, SLC3A2, SLC49A4, SLC4A4, SLC66A1, SLC6A6, SLC7A6, SLC9A5, SLCO4A1, SLCO5A1, SLIT2, SLK, SLMAP, SLTM, SMAD2, SMAD3, SMAD5, SMAD6, SMAD9, SMAP1, SMARCA1, SMARCA2, SMARCA4, SMARCB1, SMARCD1, SMARCD3, SMARCE1, SMC2, SMC4, SMG7, SMN1, SMN2, SMNDC1, SMPD4, SMURF1, SMURF2, SMYD2, SNAP23, SNAP25, SNAP47, SNAPIN, SNCA, SNCAIP, SND1, SNRK, SNRNP48, SNRNP70, SNRPA1, SNRPB2, SNRPN, SNURF, SNX1, SNX11, SNX14, SNX24, SNX25, SOAT1, SOBP, SOCS7, SOD1, SORBS1, SORBS2, SORD, SP1, SP100, SP140, SP3, SPAG9, SPAST, SPATA17, SPATA20, SPECC1, SPECC1L, SPIDR, SPIN1, SPINT2, SPIRE1, SPNS1, SPPL2A, SPRTN, SPTAN1, SRCIN1, SREBF1, SREK1, SRGAP2, SRGAP3, SRP54, SRPK1, SRPK2, SRRM2, SRSF10, SRSF11, SRSF2, SRSF3, SRSF5, SRSF7, SS18, SS18L1, SSBP2, SSBP3, ST3GAL3, ST7, STAC, STAG2, STARD13, STARD3NL, STAT3, STK24, STK26, STK32B, STK33, STK35, STK39, STK4, STRADA, STRN3, STT3A, STX17, STX2, STX3, STXBP1, STXBP2, STXBP5, STXBP5L, SUB1, SUCO, SUGCT, SUGP2, SUMF2, SUMO1, SUN1, SUPT20H, SUPT6H, SUV39H2, SWAP70, SYNCRIP, SYNE1, SYNE2, SYNGAP1, SYNJ1, SYNJ2, SYNRG, SYT1, SZRD1, TAB2, TACC1, TADA2A, TAF1, TAF15, TAF1B, TAF4B, TAF6, TAL1, TANC2, TANK, TATDN1, TAX1BP1, TBC1D1, TBC1D13, TBC1D14, TBC1D15, TBC1D22A, TBC1D25, TBC1D31, TBC1D4, TBC1D9B, TBL1X, TBPL1, TCEA1, TCEAL8, TCEANC2, TCERG1, TCF12, TCF20, TCF25, TCF7, TCF7L2, TCP1, TDG, TDP1, TEAD1, TEAD4, TECR, TENT2, TERF1, TET2, TFAM, TFDP1, TFDP2, TFE3, TFEB, TFG, TFRC, TGDS, TGFBR2, TGIF1, THAP6, THAP9, THBS3, THOC5, THRA, THRAP3, THYN1, TIA1, TIAL1, TIAM1, TIMM8B, TIMM9, TJAP1, TJP2, TLK1, TLK2, TM9SF4, TMED3, TMEM106C, TMEM117, TMEM126B, TMEM135, TMEM14B, TMEM161B, TMEM167A, TMEM168, TMEM183A, TMEM219, TMEM222, TMEM245, TMEM54, TMEM62, TMEM71, TMEM87A, TMEM87B, TMOD2, TMPO, TMX1, TNFRSF1A, TNIK, TNK2, TNRC6A, TNRC6B, TOGARAM1, TOM1L1, TOP1, TOP6BL, TP53, TP53BP1, TP53BP2, TP53INP1, TPCN2, TPD52, TPD52L2, TPK1, TPM1, TPM2, TPM3, TPP2, TPST1, TPTE2, TRA2A, TRA2B, TRAF2, TRAF3, TRAF6, TRAFD1, TRERF1, TRIM33, TRIM36, TRIM38, TRIO, TRIP10, TRIP11, TRIP12, TRIP4, TRMT10B, TRMT11, TRMT13, TRMT2B, TRPC1, TRPC4AP, TRRAP, TSC1, TSC2, TSC22D2, TSEN15, TSEN2, TSGA10, TSLIG3C, TSPOAP1, TSR1, TSR2, TTBK2, TTC1, TTC3, TTC33, TTC7B, TTC8, TTLL5, TULP3, TUSC3, TUT7, TXNDC11, TXNL4A, TXNRD1, TYMS, TYW1, TYW3, U2AF1, U2SURP, UAP1, UBA3, UBA5, UBAP1, UBASH3B, UBE2E1, UBE2E2, UBE2E3, UBE2F, UBE2I, UBE2L3, UBE2L6, UBE2Q2, UBE2V2, UBE3A, UBE4B, UBP1, UBQLN1, UBR2, UBR3, UBR4, UBTF, UBXN2A, UBXN7, UCHL5, UFD1, UFM1, UGGT1, UHMK1, UHRF2, UMPS, UNC13B, UNC79, UPF3A, UPF3B, UQCRB, UQCRC2, URI1, UROD, USB1, USF2, USO1, USP10, USP14, USP15, USP21, USP3, USP33, USP37, USP4, USP42, USP47, USP53, USP54, USP6, USP8, USP9Y, USPL1, UTP14A, UTRN, VAMP7, VAPA, VAPB, VCAN, VCL, VDAC3, VEGFA, VEGFB, VEZT, VHL, VIM, VLDLR, VPS26A, VPS29, VPS37A, VPS39, VPS45, VPS50, VRK2, VTA1, VTI1B, VWA5A, WAC, WBP1, WBP2, WDR18, WDR20, WDR25, WDR26, WDR44, WDR46, WDR59, WDR7, WDR70, WEE1, WHR1, WIPF2, WIPI2, WNK1, WRN, WRNIP1, WSB1, WWP2, XAF1, XKR9, XPA, XPC, XPNPEP1, XPO4, XPR1, XRCC6, XRN2, YAP1, YBX1, YBX3, YIPF6, YLPM1, YPEL5, YTHDC1, YTHDF3, YWHAB, YWHAH, YWHAZ, YY1AP1, ZBTB1, ZBTB20, ZBTB21, ZBTB35, ZBTB40, ZBTB43, ZBTB49, ZC3H11A, ZC3H14, ZC3H18, ZCCHC17, ZCCHC2, ZDHHC13, ZDHHC16, ZDHHC20, ZDHHC4, ZDHHC5, ZDHHC9, ZEB1, ZFAND3, ZFAND4, ZFAND6, ZFP64, ZFX, ZFY, ZFYVE16, ZFYVE19, ZFYVE27, ZFYVE9, ZKSCAN3, ZKSCAN5, ZMIZ1, ZMIZ2, ZMYM1, ZMYM3, ZMYM4, ZMYND11, ZMYND8, ZNF138, ZNF146, ZNF169, ZNF195, ZNF2, ZNF207, ZNF236, ZNF257, ZNF263, ZNF273, ZNF274, ZNF280D, ZNF302, ZNF326, ZNF331, ZNF346, ZNF384, ZNF451, ZNF480, ZNF507, ZNF511, ZNF521, ZNF529, ZNF532, ZNF546, ZNF548, ZNF549, ZNF559, ZNF589, ZNF638, ZNF655, ZNF678, ZNF680, ZNF687, ZNF789, ZNF808, ZNF821, ZNF875, ZNF92, ZNG1B, ZNRF1, ZRANB2, ZUP1, ZWILCH, ZYX, ZZZ3

Column: supp_052969.115_Table_S3.xlsx-S2A_hnRNP_L_responsive_exons-Delta_PSIs_are_LKD-WT_a_negative_deltaPSI_indicates_an_L_enhanced_exon_a_positive_deltaPSI_indicates_an_L_repressed_exon
Caption: Supplemental Material
Genes (955): AASDH, ABCC1, ABCD4, ABHD10, ABI1, ABI2, ABLIM1, ACAA1, ACAD10, ACAD11, ACAD8, ACADSB, ACAP1, ACSF2, ACSL3, ACTR3B, ADA, ADARB1, ADD3, ADGRB2, ADGRL1, ADPGK, AFDN, AFF3, AGAP2, AGAP3, AGPS, AHCTF1, AKR1E2, AKT2, ALDOC, ALG13, ALKBH3, ALKBH6, ALKBH8, AMBRA1, AMN1, ANK2, ANKMY1, ANKRD17, ANKRD46, ANKRD49, ANP32E, ANXA11, AP2A2, AP2B1, APBB2, APBB3, APC, APLF, APLP2, ARAP1, AREL1, ARFGAP1, ARFRP1, ARHGAP17, ARHGAP26, ARHGAP32, ARHGAP44, ARHGEF7, ARID1B, ARMC8, ARPP21, ARRB2, ARV1, ASAP1, ASCC1, ASCC2, ASIC1, ASNSD1, ATAD1, ATAD5, ATG10, ATG4C, ATG9A, ATP11C, ATP1B3, ATP5MG, ATP6AP2, ATPAF1, ATXN3, ATXN7L2, AUP1, AURKA, B3GALNT2, BAX, BAZ2A, BAZ2B, BBIP1, BBS2, BBS9, BBX, BCHE, BCL11A, BCL11B, BCL2L13, BEND6, BID, BLK, BLOC1S5, BLOC1S6, BMAL1, BMPR1A, BRCA2, BRD1, BRD10, BRD8, BRMS1L, BTF3L4, BTN2A1, BTRC, C1orf50, C1orf52, C1orf54, C21orf58, C5orf34, C6orf52, C6orf89, CALU, CAMTA1, CAMTA2, CAPN7, CAPNS1, CARD8, CARF, CARS2, CASP8, CBR4, CCAR1, CCDC112, CCDC125, CCDC138, CCDC14, CCDC18, CCDC186, CCDC66, CCDC90B, CCDC92, CD1C, CD1E, CD47, CD70, CDC42BPA, CDCA7L, CDK5RAP2, CDNF, CDPF1, CELF2, CENPA, CENPE, CENPK, CENPU, CEP120, CEP128, CEP164, CEP290, CEP295, CEP350, CEP43, CEP44, CEP57L1, CEP63, CFAP20DC, CFAP68, CHCHD7, CHD1L, CHEK1, CHEK2, CHN1, CLASP1, CLDND1, CMC2, CNEP1R1, CNOT2, CNPY3, CNTRL, COA8, COASY, COQ3, COX18, CPEB2, CPEB4, CPNE7, CPT1B, CREM, CSAD, CSNK1G3, CSNK2A1, CSPP1, CTCF, CTDP1, CWF19L1, CYBC1, CYP2U1, DAB1, DARS1, DAXX, DCAF10, DCAF17, DCAF6, DCAF8, DCUN1D4, DDHD1, DDIAS, DDX55, DDX60L, DECR1, DELE1, DENND1A, DENND1B, DEPDC1B, DGLUCY, DGUOK, DHTKD1, DHX34, DIABLO, DICER1, DISP1, DMC1, DMD, DMXL2, DNAJB14, DNAJC10, DNAJC24, DNM1, DNMT3B, DNTTIP2, DOK2, DOP1A, DPH7, DPM1, DPP10, DROSHA, DTNB, DTYMK, DYNC2I1, DYNC2LI1, DZANK1, E2F8, EBPL, ECD, ECHDC1, ECT2, EDC3, EDEM1, EDRF1, EED, EEF2KMT, EFHD2, EFR3A, EGFL7, EGLN2, EHBP1, EIF3L, EIF4A2, EIF4G1, EIF4G2, EIF4G3, ELOA, ELP2, EML6, EMSY, ENDOV, EP400, EPDR1, EPM2A, ERBIN, ERCC6, ERP29, ESPL1, ETHE1, ETS2, EWSR1, EXOC7, EYA3, EZH1, EZH2, FAAP20, FAHD2B, FAM111A, FAM120B, FAM133B, FAM193B, FAM3A, FAM76B, FAR2, FASTKD1, FBL, FBXL4, FBXO28, FBXO33, FBXO4, FBXW11, FCER1G, FDFT1, FDPS, FERRY3, FES, FGFR1OP2, FGGY, FIP1L1, FKBP1A, FLCN, FLVCR1, FNBP1, FNTA, FOXM1, FOXN3, FOXRED1, FRYL, FUZ, GAK, GALNT11, GALNT7, GAPVD1, GAR1, GAREM1, GATA3, GATAD2A, GBA2, GEMIN2, GEN1, GGCX, GGNBP2, GINS3, GIT2, GK, GKAP1, GLIPR1L2, GLT8D1, GMFG, GNAS, GNB1L, GNPDA2, GOLGA2, GOLGA4, GOLGA8A, GOLGB1, GOLT1B, GORAB, GOSR1, GPBP1, GPC2, GPCPD1, GPR137, GTF2A2, GTF2H3, GTSE1, HACL1, HAPLN3, HAT1, HAUS3, HCFC1R1, HDAC10, HDAC7, HEATR5B, HELZ, HEMK2, HERC5, HES4, HES6, HIPK3, HLA-DMA, HM13, HMBOX1, HMCES, HMG20A, HMGCL, HMGCS1, HMGN5, HNRNPA2B1, HNRNPR, HPS1, HPS4, HROB, HUWE1, ICE2, ICMT, IDNK, IFI16, IFNAR2, IFT122, IFT25, IFT54, IGFLR1, IL15, IL17RC, IL32, IL6ST, ILDR2, ILF3, INCENP, INO80, INPP4A, IP6K2, ITGAE, IVNS1ABP, JAKMIP1, KANSL2, KANTR, KAT2A, KCNAB2, KCTD17, KCTD20, KDM6A, KIF15, KIF18A, KIF9, KIZ, KLHL20, KLHL24, KMT2E, KMT5A, KMT5B, KRIT1, KYAT3, L3MBTL3, LAMP2, LCMT1, LDAH, LENG8, LIAS, LIN54, LIN9, LIPT1, LONP2, LPAR2, LRIF1, LRP8, LRR1, LRRC23, LRRC28, LRRC34, LTO1, LUC7L, LUC7L3, LYRM1, LZTFL1, MACROH2A1, MAEA, MAGI1, MAGOHB, MAN2B1, MANBAL, MAP3K15, MAP3K7, MAP4K4, MAPDA, MAPK11, MAPK8, MAPKAP1, MARK1, MARK2, MATR3, MBIP, MBNL1, MBNL3, MCCC2, MCMBP, MDH1, MDH1B, MED24, MEF2A, MEIS2, MELK, METTL1, METTL23, METTL26, METTL3, METTL5, METTL8, MFF, MFSD8, MIA2, MIB2, MIMS1, MINDY2, MIOS, MITD1, MIX23, MKNK2, MKS1, MLLT10, MOB3A, MON1A, MORF4L2, MPHOSPH9, MPI, MPPE1, MPST, MPZL1, MROH8, MRPL10, MRPL52, MRPL55, MRPS11, MRPS28, MRRF, MTA1, MTCH2, MTCL1, MTERF3, MTF2, MTFR1, MTG2, MTHFD2, MTMR12, MTMR2, MTMR6, MXI1, MYB, MYBL1, MYO1B, MYO6, MYO9A, N4BP2L2, NAE1, NAP1L4, NARF, NASP, NBPF1, NCAPG2, NCOA6, NCOR1, NCOR2, NDUFAF6, NECAP1, NEDD1, NEDD9, NEIL3, NEK1, NEO1, NEURL1B, NFAT5, NFIC, NFX1, NFXL1, NGLY1, NICN1, NIPA2, NKIRAS1, NKIRAS2, NNT, NPAS1, NPHP3, NQO1, NQO2, NRIP1, NSD2, NSMAF, NSUN2, NSUN6, NTAN1, NUCB2, NUCKS1, NUDT4, NUP50, NUP62CL, NUP88, OCIAD2, ODF2, ODF2L, OGFOD2, OGFOD3, OLA1, ORC4, ORMDL1, OSBPL8, PABIR2, PACRGL, PAIP1, PALB2, PANX2, PAPOLA, PARP11, PARPBP, PAXX, PBRM1, PBX3, PCBP4, PCCA, PCED1A, PCK2, PCM1, PCNT, PCNX1, PCNX2, PCNX4, PDCD10, PDE8A, PDHA1, PDK1, PDLIM5, PDLIM7, PDPR, PDS5A, PDS5B, PEAK1, PEX2, PEX5, PFKL, PGAP2, PGBD2, PGGT1B, PHF2, PHTF2, PI4KB, PICALM, PIGB, PIGF, PIGX, PIK3C3, PIMREG, PINX1, PKD2, PLAGL1, PLEKHA4, PLSCR3, PNPLA8, POC5, POLA1, POLB, POLR2D, POMT1, POP5, PPARD, PPARGC1B, PPCDC, PPHLN1, PPIF, PPIP5K1, PPIP5K2, PPP1R12A, PPP1R12B, PPP1R13B, PPP1R35, PPP2R3C, PPP3CC, PPP6C, PPP6R3, PPRC1, PPWD1, PRDM2, PRKAA1, PROSER3, PRR14, PRR3, PRRC2C, PRUNE1, PSAT1, PSD4, PTAR1, PTBP1, PTBP3, PTDSS2, PTP4A2, PTPN11, PTPN2, PTPRC, PTPRE, PUF60, PUM1, PUM2, PUS7L, PWP2, PXMP2, QPRT, QRICH1, RAB1A, RAB4B, RABEPK, RABL2B, RAD23B, RAD51C, RALGPS2, RALY, RANBP3, RAP1B, RAP1GAP, RARG, RASSF8, RBIS, RBM5, RBMS1, RCBTB2, RCSD1, RELL2, REPIN1, REPS1, RESF1, REXO2, RFC5, RFWD3, RGMA, RHBDD1, RHNO1, RHOC, RHOT1, RMP64, RNF138, RNF213, RNF38, RNF41, RNF8, RNFT1, RNMT, RPA2, RPS6KB2, RPS9, RPTOR, RRAGD, RRBP1, RSU1, RUBCNL, RUFY2, RUNX1, RWDD1, RWDD2B, RWDD4, S100A13, SAC3D1, SAMD10, SAMD4B, SAMD9L, SAR1A, SARAF, SARDH, SBF1, SCFD2, SCML2, SCYL3, SDR39U1, SEC16A, SEC22A, SEC24B, SELENOI, SEMA4D, SERP1, SETD5, SETMAR, SF1, SGO1, SH3BGRL, SHARPIN, SHMT1, SIGIRR, SIK3, SIPA1L1, SIRT1, SKA2, SLC20A1, SLC22A17, SLC25A20, SLC25A30, SLC27A5, SLC2A11, SLC2A8, SLC30A6, SLC35D1, SLC39A4, SLC4A7, SLC71A2, SLC7A11, SLC9A8, SLCO3A1, SLCO4A1, SMAD2, SMAD9, SMAP2, SMC1B, SMC3, SMIM29, SMN1, SMURF2, SNAP25, SNRPN, SOS1, SP100, SP140L, SPAG9, SPG21, SPPL2A, SPTAN1, SRD5A1, SREBF1, SREBF2, SREK1IP1, SRRM1, SRRM2, SRSF6, STAG1, STAM, STARD3NL, STARD4, STK40, STRADA, STRN3, STX5, STXBP5, STYXL1, SUB1, SUPT6H, SUZ12, SVOPL, SYNE1, SYNE2, SYNRG, TAB2, TAF11, TAF1A, TANGO2, TASOR, TBC1D10B, TBC1D13, TBC1D15, TBC1D22B, TBC1D23, TBC1D31, TBC1D5, TBCEL, TBL1XR1, TCOF1, TCP11L2, TEAD4, TEPSIN, TERT, TESK2, TESPA1, TEX10, TEX30, TFDP1, TGDS, THUMPD3, TIA1, TM2D3, TM7SF3, TM9SF2, TMEM107, TMEM126B, TMEM175, TMEM18, TMEM218, TMEM219, TMEM260, TMEM263, TMEM39B, TNRC6B, TOM1L1, TOMM40L, TOP3B, TOR1AIP2, TRAF3IP3, TRAK2, TRIM26, TRIM27, TRIT1, TRMO, TRNAU1AP, TSLIG1, TSN, TSNARE1, TSTD1, TTC24, TTI2, TTLL4, TTLL5, TUBD1, TUSC3, TXNDC11, U2SURP, UBA1, UBAP2, UBAP2L, UBASH3A, UBE2A, UBE2B, UBE2D3, UBE2G2, UBE2H, UBE2K, UBE3A, UBN2, UBOX5, UBR1, UBR3, UBXN2B, UCHL5, UGP2, UPF1, UPF3A, UROS, USF2, USP10, USP2, USP8, VASH2, VEZT, VKORC1, VPS13B, VPS29, VPS36, WASF1, WBP1, WDR20, WDR27, WDR4, WDSUB1, WIPF1, WNK1, XIAP, XRRA1, YBEY, YBX3, YME1L1, YPEL5, YY1AP1, ZBTB1, ZC3H11A, ZC3H8, ZCCHC10, ZDHHC20, ZEB1, ZFAND3, ZFR, ZFYVE19, ZMIZ2, ZMYM2, ZNF138, ZNF227, ZNF251, ZNF263, ZNF273, ZNF280B, ZNF292, ZNF3, ZNF33A, ZNF33B, ZNF362, ZNF43, ZNF484, ZNF507, ZNF518A, ZNF519, ZNF521, ZNF550, ZNF562, ZNF584, ZNF638, ZNF678, ZNF707, ZNF721, ZNF763, ZNF8, ZRANB2, ZUP1
